Paper: PMC12690510
Gene lists read by software from the paper's tables and supplementary files (Rummagene). Names were converted to human gene symbols, whatever the organism studied; row order is not kept.

Column: Supplementary_Data2.xlsx-Table_S2-Table_SII_Sequences_of_the_primers_used_in_the_present_study
Genes (12): AARS1 AARS2 GAPDH HDAC1 HDAC2 HDAC3 KAT5 KAT8 LDHB SIRT1 SIRT2 SIRT3
